Paper: PMC3668567
Gene lists read by software from the paper's tables and supplementary files (Rummagene). Names were converted to human gene symbols, whatever the organism studied; row order is not kept.

Column: v1.xml-Table_9_3-Gene
Genes (10): CCND1 EZH2 VIM TERT H2AX GNAI2 ZEB2 ROCK2 CCND3 XRCC1
